Paper: PMC7470483
Gene lists read by software from the paper's tables and supplementary files (Rummagene). Names were converted to human gene symbols, whatever the organism studied; row order is not kept.

Column: tlsr-31-2-107.nxml--No
Caption: a handheld global positioning system (GPS) along with location information of the surveyed trees (**Table 1**)  List of Harumanis mango accessions and their collection sites. Location 1: Chelong Balik Bukit, Padang Besar (6.535464° [N],100.288332° [E]), Location 2: Paya Kelubi, Padang Besar (6.535175° [N], 100.253759° [E]), Location 3: Alor Ara Timur, Arau (6.456431° [N], 100.263158° [E]), Location 4: Santan, Kangar (6.482817° [N], 100.230928° [E]) and Location 5: Simpang Empat, Kangar (6.322332° [N], 100.206032° [E])S1S2S3S4S5S6S7S8S9S10S11S12S13S14S15S16S17S18S19S20S21S22S23S24S25
Genes (13): RPS20, RPS19, RPS23, RPS17, RPS5, PSMD1, RPS15, RPS25, RPS16, RPS13, RPS18, RPS24, RPS21
